Paper: PMC10115293
Gene lists read by software from the paper's tables and supplementary files (Rummagene). Names were converted to human gene symbols, whatever the organism studied; row order is not kept.

Column: pone.0284333.s001.docx-0-Gene
Caption: Iowa; the primers used to read each transcript are listed in S1 Table in **S1 File**  Contains supporting figures and tables.(DOCX)  Click here for additional data file
Genes (11): ESR1, ESR2, F3, F8, ITGAV, ITGB3, PGR, PLAT, SERPINE1, TFPI, THBD
